Paper: PMC8888821
Gene lists read by software from the paper's tables and supplementary files (Rummagene). Names were converted to human gene symbols, whatever the organism studied; row order is not kept.

Column: Table_1.xlsx-Sheet1-ID
Caption: |fold-change| >1.5 and adjusted p-value <0.01, we determined 602 EVA1B-derived genes in CRC individuals (**Supplementary Table S1**)  The information of 602 EVA1B-derived genes in CRC patients  Click here for additional data file
Genes (399): ALOX5AP, PHGR1, ALKBH7, PDF, RAMP2, F13A1, VASN, MARCO, COL4A2, CCL19, NME3, COL3A1, COPZ2, GPX7, TUBA1A, SCAND1, G0S2, MAFB, HLA-DRB5, SPHK1, TWIST1, APOC1, PCOLCE, CXCL10, OLFML2B, PLEKHF1, COL8A1, C1QB, HLA-DPB1, SOX18, MRGPRF, FPR1, CTHRC1, FSTL1, THY1, MRPL41, IL4I1, AGR3, PPP1R14A, MMP11, TSPAN4, RTL8C, CYBRD1, NXN, CCN2, SFRP4, ABI3, SPP1, CD248, CLDN3, MMP1, CEBPB, CHI3L1, CST2, TMEM119, MMP2, MAB21L2, LRRC15, AEBP1, SULF1, CHRDL2, ANTKMT, CST3, AOC3, TMA7, SYDE1, HTRA1, DES, COL1A2, OR2I1, FSTL3, CCL18, IGF2, CTSL, COL12A1, C3AR1, ROMO1, LOXL1, CFD, HIC1, FBN1, ADAMTS2, SHISA4, RAMP3, PDGFRB, VCAN, TRPV2, FCER1G, DEPP1, FBXL15, PLPP4, C1QC, DDT, RAB34, SFRP2, STAB1, TAFA5, NPTX2, CCL2, RAB31, FBLN1, GFPT2, PRRX2, RARRES2, FHL3, CTSK, PMP22, ITGB2, PRR7, ARL4C, DOK2, SCARF2, CCL11, SRGN, APLNR, WNT11, LMOD1, SLAMF8, TIMP1, WNT2, RAB3IL1, TMEM204, PDLIM7, PPBP, SLC15A3, PCSK1N, METRN, HOPX, FCGR3A, CALHM6, SOD3, IGFBP6, GYPC, SERPINF1, RGS19, LRRC25, PDLIM3, COMTD1, DPYSL3, TIMP2, HES4, CTXN1, ICAM1, SIPA1, LRRC32, TMEM238, CRABP2, PLEKHO2, EGFL7, ITGA5, HAPLN3, A4GALT, FSCN1, MMP9, CCDC80, HCK, SPI1, LSP1, GPC1, GGT5, TPSB2, TGM2, TNFAIP6, S100A9, PLAT, CRYAB, LY6E, REX1BD, SSC5D, RABAC1, EMP3, CD37, PDPN, GPR68, GAS1, COL6A1, NICOL1, MDK, TNFRSF4, IFITM2, ISG15, FN1, HLA-DRA, FKBP10, LGALS1, LOXL2, ITGAX, TMEM158, SPON2, CCL21, SERPING1, AMN, C1R, SPOCK1, COL5A1, TNC, MFGE8, C11orf96, COL1A1, PLAU, PRELP, CD2AP, CD53, CRIP2, SCX, IGFBP5, SULT1B1, CIMAP1B, CSF1R, PDLIM4, FAM20C, LRRC26, ANTXR1, COL6A3, VIM, APOE, LDOC1, IGFBP3, CYGB, NOTCH3, HLA-DPA1, TUBB6, CXCL8, HLA-DQB1, CLDN5, MFAP4, C3, CYP2W1, SRPX2, FIBIN, CHPF, TNFRSF18, KRT17, MXRA5, POSTN, RFTN1, COMP, ADAM8, PLEKHO1, CDH11, ITGA11, SELENOM, GLIS2, HCST, ISYNA1, SERPINH1, HLA-DRB1, VMO1, RCN3, CCDC85B, SDC2, AXL, LBH, C5AR1, ISLR, GJA4, LTBP2, CTSF, C1S, HLA-DQB2, EFEMP2, CST1, FNDC1, CLEC11A, CPXM1, CDKN1C, MRC2, COL18A1, LTBP3, GREM1, ADAM12, RGCC, COL10A1, CYBA, LST1, CD74, CERCAM, MXRA8, PODN, CLC, YPEL3, TIMP3, SIRPA, COL15A1, EMILIN1, TPSAB1, VSIG4, CTU1, IGLL5, IER5L, CEBPD, SPARC, MT2A, MYL9, UBTD1, H3-3A, TYROBP, COL5A2, COL8A2, OSM, HSD17B14, SCT, IRF7, COL11A1, FPR3, AGR2, PLTP, METRNL, RHOD, IGFBP7, CMTM3, ANGPTL2, DPT, ELN, TGFB1I1, EHD2, L1TD1, LUM, GPX3, PODNL1, ZNF385A, IFI6, RPL39, TPGS1, TNS1, NDN, LTB, ASPN, CNN1, AQP1, CYP27A1, PTGDS, DCN, FBLN2, CALHM2, GPNMB, HTRA3, RAMP1, TNFAIP2, TAGLN, CD14, CLIC3, ACTA2, CD300A, AKR1B1, RTL8B, CXCL9, SOCS1, RENBP, TREM2, VEGFB, VAMP5, CAVIN1, C1QA, TPM2, CD4, CD163, HSPB6, LRP3, FOLR2, TGFB1, NNMT, CAVIN3, FERMT3, COL6A2, PHLDA3, MCRIP1, HLA-DQA1, MSLN, OLFML3, KLF2, ACP5, TMEM160, EVA1B, MSC, LAPTM5, FLNA, MFAP2, ADAT3, RTL8A, MGP, SERPINE1, ACKR1, PILRA, MMP14, BGN, EFEMP1, ACTG2, HOMER3, CLDN2, ADGRA2, THBS2, COX7A1, TYMP, TNFSF12, ENG, ASCL2, DKK3, CCN1

Column: fimmu-13-809837.nxml--Gene
Caption: 66 EVA1B-derived genes were prominently correlated to CRC patients’ prognosis utilizing univariate-Cox regression models (**Table 1**)  Univariate-Cox regression models determine prognostic EVA1B-derived genes in CRCADAM8SFRP2GPX3SCXCAVIN1RGCCISYNA1ZNF385ATPM2SPOCK1G0S2GAS1MGPCRYABCNN1IGFBP3SCTDEPP1CCL11ARL4CLY6EAOC3RAMP1TNS1SPP1SULT1B1PRELPRTL8AIGLV7-43MMP1RNU4-2CYP2W1RN7SL2
Genes (33): BGN, GPC1, APOE, EGFL7, HSD17B14, C11orf96, SERPING1, MYL9, RAB3IL1, COMP, GJA4, SIPA1, FHL3, CRIP2, YPEL3, PRRX2, LTBP3, NOTCH3, IRF7, VSIG4, CHPF, RCN3, TIMP1, RGS19, RTL8C, FSTL3, UBTD1, PPP1R14A, IER5L, EVA1B, RTL8B, HOMER3, CERCAM

Column: fimmu-13-809837.nxml--Gene_1
Genes (30): IGFBP3, MGP, ISYNA1, SCX, GPX3, TNS1, SPOCK1, DEPP1, CCL11, MMP1, CNN1, CYP2W1, RAMP1, ARL4C, RTL8A, SULT1B1, AOC3, CAVIN1, GAS1, PRELP, TPM2, LY6E, G0S2, SFRP2, CRYAB, ZNF385A, SPP1, SCT, ADAM8, RGCC
